Source: Rummagene, which extracts columns of genes from supplementary tables. Genes are given as human symbols even where the study used another organism, and not in the table's order.

Genes (10): CCL1, CCL17, CCL18, CCL22, CCR4, CCR8, IL13, IL5, IL9, IL9R
Column: 41467_2023_38233_MOESM4_ESM.xlsx-Fig_1g-Unnamed_1

Genes (12): ALDOA, ALDOC, ENO1, ENO2, GAPDH, GPI, HK1, LDHA, PCK2, PFKL, PGAM1, PGK1
Column: 41467_2023_38233_MOESM4_ESM.xlsx-Fig_2b-Unnamed_0; 41467_2023_38233_MOESM4_ESM.xlsx-Fig_2b-Unnamed_1

Genes (4): LDHA, PGK1, SLC16A1, TPI1
Column: 41467_2023_38233_MOESM4_ESM.xlsx-Fig_5f-Unnamed_1

Paper: PMC10148883
